Paper: PMC9918844
Source: Rummagene, which extracts columns of genes from supplementary tables. Genes are given as human symbols even where the study used another organism, and not in the table's order.

Column: 2397728.f1.docx-0-Gene
Caption: Supplementary Table 1: screening for prognostically relevant DEGs  Click here for additional data file
Genes (86): ACTA2, ACTG2, ADAM12, ADAMTS10, ADAMTS2, ADH1B, AEBP1, ALDH1A2, ALDH1A3, AOC3, ARX, BARX1, CACNA1H, CCDC80, CDH11, CILP, COL10A1, COL11A1, COL16A1, COL1A1, COL26A1, COL3A1, COL5A1, COL5A2, COL6A3, COL8A1, CRYGB, CXCL12, DCHS1, DPT, EEF1A2, EGR3, EMILIN1, F13A1, FABP4, FBN1, FN1, FNDC1, FOXD1, GFRA1, HIC1, HPGD, HSPG2, ITGA11, LEFTY1, LMOD1, LRP1, LRRC4B, LYNX1, LYPD2, LYVE1, MME, MMP2, MOXD1, MRC1, MUC4, MUC5B, MYH11, NGFR, NR4A3, OGN, PDGFRA, PLIN4, PODN, PTGIS, SCNN1G, SERPINE1, SFRP1, SFRP4, SLURP1, SNED1, SORCS2, SST, TCF21, TFCP2L1, TFF2, THBS2, THRSP, TIMP3, TNC, TNNT3, TNXB, UGT2B17, VCAN, WNT4, ZNF469

Column: 2397728.f2.docx-0-gene
Caption: Supplementary Table 2: protein interactions in PPI networks  Click here for additional data file
Genes (123): ABCC1, ABCD1, ACACB, ACAD11, ACADS, ACAT1, ACBD4, ACBD6, ACLY, ACO2, ACOT1, ACOT2, ACOT6, ACOX2, ACOXL, ACSBG1, ACSF2, ACSF3, ACSL4, ACSL5, ACSL6, ACSM6, ADH1A, ADH1B, ADH4, ADH5, ADH6, ALAD, ALDH1A1, ALDH1B1, ALDH2, ALDH3A1, ALOX15B, ALOXE3, AMACR, APEX1, CA4, CA6, CPOX, CPT1B, CPT1C, CPT2, CYP1A2, CYP1B1, CYP2C19, CYP2C9, CYP4F3, CYP4F8, CYP8B1, D2HGDH, DBI, DECR1, DHCR24, DPEP3, ECHS1, ECI2, ELOVL1, ELOVL3, ELOVL7, ENO3, EPHX2, ETFDH, FAAH, FAAH2, FH, GGT5, GLUL, GPD2, GPX1, GPX2, HACD2, HCCS, HMGCS2, HSD17B10, HSD17B3, HSD17B7, HSD17B8, IDH3B, IL4I1, INMT, LDHA, LGALS1, LTA4H, LTC4S, MAOA, MAPKAPK2, MDH2, MGLL, MLYCD, NBN, NDUFAB1, NTHL1, NUDT19, NUDT7, OSTC, PCBD1, PCCA, PCCB, PCTP, PDHA1, PLA2G4A, PPT1, PPT2, PRXL2B, PTGES, PTGIS, RXRA, SCD5, SDHD, SERINC1, SLC22A5, SLC25A1, SLC25A17, SLC27A2, SLC27A3, SUCLG2, TBXAS1, TDO2, THEM5, UBE2L6, UGDH, UROD, VNN1
